Paper: PMC5522290
Gene lists read by software from the paper's tables and supplementary files (Rummagene). Names were converted to human gene symbols, whatever the organism studied; row order is not kept.

Column: oncotarget-08-40469-s003.xlsx-Sheet1-Unnamed_2
Genes (139): AARS1, AATF, ABCE1, ADARB2, ADD1, ALDH6A1, ANKHD1, APOBEC3F, ARCN1, AUH, AZGP1, BAZ2B, BOLL, BRCA1, BST2, CARS1, CAST, CDC42EP4, CNOT6L, CNP, CORO1A, CPEB1, CPEB3, CPEB4, CSRP1, CTNNA1, DDX17, DDX20, DDX24, DDX3X, DHX40, DIAPH1, DICER1, EIF4E, ELAPOR1, ELAVL1, ELAVL3, EXO1, EXOSC1, EZH2, FBL, FNDC3B, G3BP2, GANAB, GNL3L, GPKOW, H1-0, HABP4, HELZ, HMGB2, IFIT2, IGF2BP3, ILF3, IPO13, IREB2, ISG20, LAS1L, LGALS1, LRRFIP2, LSM5, LTA4H, MAP4, MAZ, MBNL2, MKI67, MRM2, MRPL48, MRPS16, MRPS30, MSI2, MTIF3, MVP, MYBBP1A, NANOS1, NCBP1, NCBP2, NME1, NONO, NPM3, NUFIP1, NUP42, NUSAP1, OAS2, OAS3, PABPC1, PABPC3, PABPC5, PARP4, PCBP4, PRDX1, PTCD1, PTCD2, RBM11, RBM24, RBM5, RDX, RNASE1, RNASE6, RPL15, RPP25, RPS7, RTN4, RUVBL1, SF3B5, SLBP, SMAD3, SMAD6, SMNDC1, SNU13, SPATS2, SRPK2, STN1, SUZ12, TARBP1, TARS3, TDRD6, TDRD7, THOC3, TRIT1, TRUB2, TST, TUT7, TXNL4A, UBAP2L, UBE2L3, UHMK1, WBP4, WDR4, XPO7, XRN2, YBX2, YTHDF3, ZC3HAV1, ZCCHC2, ZFP36L1, ZNF346, ZNF473, ZNF622, ZYX

Column: oncotarget-08-40469-s002.xlsx-TFs_unaltered_and_IMP3_targets-Unnamed_1
Caption: were arranged according to the number of IMP3 binding sites present in their mRNA (**Supplementary Table 1**)
Genes (162): AFF1, ARID4B, ATF6, ATF7, BACH1, BMAL2, BNC2, CAMTA2, CDC5L, CEBPB, CERS6, ELF2, ELF4, ELK1, ELK3, ESR1, FOSL2, FOXB1, FOXC1, FOXE1, FOXN3, FOXP2, GATA4, GATA6, GLI2, GRHL1, GTF3A, HIVEP1, HMBOX1, HNF4G, HOXA11, IKZF2, IKZF3, KLF13, KLF3, KLF4, LEF1, LMX1B, MBD1, MECP2, MEF2D, MITF, MLX, MTA2, MYBL1, MYNN, NCOR2, NFIX, NFKB1, NFX1, NFXL1, NFYC, NR2C1, PAX9, PBX1, PKNOX1, PLAG1, POU2F1, POU6F1, PPARD, PRDM2, PRDM5, PRRX2, RCOR3, REL, RELA, RORA, RUNX3, RXRA, SATB1, SIM1, SIX5, SMAD3, SMAD9, SP3, STAT2, TBX15, TBX3, TCFL5, TFAP2C, TFDP1, THAP10, THAP11, THAP2, TLX1, TOX2, TOX4, TP73, TSC22D2, TSHZ1, TULP4, USF1, USF3, ZBTB11, ZBTB21, ZBTB24, ZBTB26, ZBTB45, ZBTB48, ZBTB7C, ZFHX3, ZFP1, ZFP14, ZFP28, ZFP41, ZFP91, ZHX3, ZIC5, ZKSCAN3, ZKSCAN5, ZMIZ1, ZNF10, ZNF124, ZNF136, ZNF14, ZNF155, ZNF184, ZNF215, ZNF217, ZNF223, ZNF224, ZNF229, ZNF230, ZNF235, ZNF236, ZNF24, ZNF251, ZNF274, ZNF275, ZNF287, ZNF30, ZNF329, ZNF350, ZNF394, ZNF407, ZNF41, ZNF436, ZNF451, ZNF471, ZNF510, ZNF521, ZNF527, ZNF529, ZNF536, ZNF557, ZNF561, ZNF569, ZNF589, ZNF597, ZNF614, ZNF621, ZNF639, ZNF646, ZNF655, ZNF664, ZNF687, ZNF740, ZNF778, ZNF784, ZNF83, ZSCAN22, ZSCAN25
